Paper: PMC7881162 (part 3 of 3)
Gene lists read by software from the paper's tables and supplementary files (Rummagene). Names were converted to human gene symbols, whatever the organism studied; row order is not kept.

Column: 41467_2021_21204_MOESM4_ESM.xlsx-rMATS_GSK591_G583_A5SS-geneSymbol
Caption: GSC lines were analyzed to identify disruptive alternative splicing events (ASEs). A total of **1**  Supplementary Data 1
Genes (317): AADAT ADAMTS14 AFAP1L2 AFDN AFF2 ANK1 ANKLE1 ANKRD13D ANKRD42 ANXA4 AP4M1 ARFIP1 ARL6IP4 ARRB2 ATAT1 ATF7 ATPSCKMT AURKB BACE1 BAG6 BCAR1 BCL2L11 BCS1L BEND7 BEST1 BMP4 BPNT1 C18orf54 C19orf47 CABIN1 CABYR CACNA1G CALD1 CANX CCDC120 CCDC125 CCDC7 CD109 CDK11A CDK11B CDK18 CELF2 CENPW CEP170 CHCHD7 CHD9 CIZ1 CLCN5 CLDN12 CLEC16A CLPTM1 CMTM4 CNBP CNKSR1 CNOT1 CNOT4 CNTROB CPSF7 CREB3L4 CTIF CTSB CUL7 CXXC1 CYREN DAG1 DAPK1 DBNDD2 DDX46 DEF8 DENND4A DNAJC19 DOCK7 DVL1 E2F8 ECSIT EEF1A1 EEF1D EIF4B ELMOD3 ELP6 ENTPD4 ENY2 EPB41L2 ERBIN FBXL12 FBXL19 FBXL6 FERMT1 FIBP FIGNL1 FLAD1 FRMD5 FRMD6 GAPVD1 GMPR2 GOLGB1 GSTK1 GTF3C1 GUK1 HDAC9 HEY1 HMGA1 HMGN3 HNRNPC HNRNPH3 HSCB HSD17B10 HTR7 HYI IDH3G IFI27L1 IFI6 IFT81 IKZF2 INPP5B IQCJ-SCHIP1 IRF2BP2 ITPR1 JTB KAT6A KAT6B KDM5C KLC1 KLHL17 KREMEN1 LDB2 LETMD1 LYN MADD MAGI2 MAPKAPK5 MAPRE3 MATCAP1 MBD5 MCM8 MEN1 METTL23 MGME1 MID1 MID2 MRPL11 MRPL21 MRPL55 MTCH1 MYB MYL6 N4BP2L2 NAA38 NACA NBPF20 NCOA3 NDRG2 NDRG4 NDUFS5 NECAB3 NEIL2 NETO2 NEURL4 NF2 NFATC1 NFATC4 NFU1 NIT1 NKAPD1 NOL3 NOLC1 NOSIP NPHP1 NPL NR3C1 NRP1 NSMCE2 NUDT12 ODF2 OS9 P4HA2 PABPC4 PAK4 PAN2 PARD3 PARP2 PASK PCLO PCMT1 PDCD6 PDE4DIP PEA15 PES1 PFKFB4 PGAP2 PHYH PIGT PITRM1 PLD2 PLEC PLEKHB2 PLEKHH3 PLPP5 PLPPR2 PLXNB2 POLD3 POLR2F PPIA PPP4R3A PRDM10 PRKCSH PRPS2 PRRC2C PSMC3IP PSME1 PTBP3 PTGES2 PTGS1 PTPRZ1 PUM1 QTRT2 RAB34 RBBP5 RBIS RBM10 RBMS1 RCAN3 RCC1 RDH11 RFX5 RHOC RMND1 RNF13 RNF146 RNF170 RNF185 RNF31 RPP21 RTEL1 SAA2 SEC31A SF1 SH2B1 SHF SKIL SLC25A14 SLC35A1 SLC39A11 SLC44A3 SMARCB1 SNX11 SOX5 SP140 SPIDR SPINT1 SSNA1 STARD3 STARD4 STAT3 STRADA TACC1 TBC1D7 TBC1D8 TBCE TCEAL3 TCF3 TCF7L2 TEAD2 TENM2 TFG THBS3 THNSL1 TLE3 TMBIM6 TMEM106C TMEM9 TOM1 TRAPPC6A TRERF1 TRIM24 TROAP TRPT1 TSLIG1 TTC1 TTC23 TUBGCP6 TXNRD1 U2AF2 UBAP2L UBE2J2 UBE4A UBL5 UFM1 UNC80 UNKL UPF1 USP8 VEGFA VMO1 WWC1 WWC2 XRRA1 YPEL5 YY1AP1 ZC3H11A ZC3HAV1 ZCCHC17 ZMYM3 ZNF101 ZNF135 ZNF276 ZNF302 ZNF33A ZNF384 ZNF398 ZNF559 ZNF625 ZNF669 ZRANB3 ZSCAN26 ZSCAN9 ZSWIM8

Column: 41467_2021_21204_MOESM4_ESM.xlsx-rMATS_GSK591_G561_A3SS-geneSymbol
Caption: GSC lines were analyzed to identify disruptive alternative splicing events (ASEs). A total of **1**  Supplementary Data 1
Genes (425): ABLIM1 ABLIM2 ACHE ACIN1 ADCY3 ADGRB2 ADGRG1 ADGRL2 AFDN AFF1 AFMID AIG1 ALKBH6 ALPK1 ANAPC15 ANAPC5 ANKFY1 ANKRD42 AP2A2 APBB2 APBB3 APTX ARAF ARHGAP11A ARHGAP33 ARHGEF10 ARNT ASNSD1 ASPH ATF7IP ATP11A ATXN7L3 AURKB B4GALT3 B9D1 BACC1 BCLAF1 BEX3 BMAL1 BRCA1 BRD7 BRF1 C1S C21orf58 CACNA2D2 CAMK2B CAMK2D CBLL1 CBR1 CCDC125 CCDC142 CCDC74B CCNJ CD34 CDC27 CDCA3 CELF1 CELF2 CENPK CEP57L1 CEP70 CEP97 CERS4 CES1 CHCHD7 CHTF18 CHURC1 CIAPIN1 CIART CIC CLCC1 CLCN2 CLINT1 CLK2 CNBP CNTNAP3B COBL COMT COPS2 COPS7B CRBN CSF1 CTDSP1 CTNNB1 CTU2 CUX1 CXorf38 DCTN3 DDIT3 DDX39B DLG1 DNPEP DOCK1 DPF1 DRC11 DSN1 DTX3 DYRK1A DYRK1B ECI2 EDA2R EDF1 EEF1D EIF2AK2 ELAVL2 ELF2 ELP4 EMC9 EML3 EMSY ENAH EPB41L5 EPHB2 EPS8L2 ESRRA ETNK2 FADS3 FAM111A FAM149A FAM193A FAM24B FAM3A FBXO21 FDXR FHIT FKBP8 FLT3LG FMR1 FN1 FNBP1 FOSL1 FOSL2 FOXM1 FOXP4 FSCN2 GCNT3 GIGYF2 GPBP1 GPS1 GPX4 GTF2IRD1 GUK1 HCFC1 HLA-DMA HOMER2 HOXB3 ICA1 IFFO1 IKBKG IL15 ILF3 ING4 INPP5J INTS11 IRAK1 IRF3 IRF5 ISOC2 ITGA7 ITSN1 KANSL1 KCNMA1 KCNT2 KIF18B KIF20B KLC1 KLHDC4 LAMTOR4 LGALS12 LMO7 LRP6 LRTOMT LSM7 LYPLAL1 MAN2B1 MANBAL MANEAL MAP2K7 MAP4K4 MAPK9 MARK3 MATR3 MEIS3 MET MFSD1 MGRN1 MIF4GD MKNK2 MLLT10 MOK MORN2 MROH1 MRPS34 MSH5 MSI2 MTCL1 MTHFD1L MUC1 MYADM MYH10 NACA NAPB NAT9 NCOA7 NCOR1 NCOR2 NDOR1 NDUFAF5 NDUFS7 NLRX1 NMB NOLC1 NOP16 NPL NR4A2 NRGN NT5C3A NUDT4 NUP214 NUSAP1 NYAP1 OGFOD2 OGG1 OPTN ORMDL3 OSBP2 PAM PBRM1 PCBP3 PCDH9 PCM1 PCMTD2 PCNX1 PDCD6IP PDE4DIP PDHA1 PER3 PEX10 PFDN6 PFN2 PHF1 PHF21A PICALM PITPNM1 PLAGL1 PLEKHA6 POLDIP2 POLH PON2 PPHLN1 PPIP5K1 PPP1R12C PPP1R3F PPP4R1 PPP6R2 PPP6R3 PRIMPOL PRKCSH PRR13 PRR29 PRXL2B PSAP PSRC1 PTGES2 PTMA PTMS PUM1 PXMP4 PXN PYCR3 QKI RAB40B RAB4A RABL2B RAD52 RALGAPB RALGDS RAP1B RASAL2 RASGRP2 RBM26 RBM6 RBM7 RBMS3 RC3H1 REPS1 RIOX2 RMC1 RMDN1 RNF10 RNF19B RNF216 RNPC3 ROBO1 RPL27A RPS15 RPS3 RPS9 RSPH9 RTEL1 RUSC1 SAFB SBF1 SCYL1 SDCBP SEC16A SEC24B SERBP1 SERF2 SERPINE2 SH3TC2 SHFL SIRT6 SLC25A10 SLC35A2 SLC44A3 SLC47A2 SLC49A3 SLC6A6 SNRPB SNRPN SPCS2 SPHK1 SRPK1 SSBP2 ST7L STAT2 STAT3 STIL STK36 STRN4 SUMO1 SUPT20H SUPT7L SYBU SYNE2 SYNE3 SYNRG SZT2 TAF1 TASOR TATDN3 TCF20 TCF3 TCF7 TCF7L2 TCN2 TCTN1 TDRD3 TENT2 TEX10 THBS3 THRA TICRR TIMM17B TMEM106A TMEM107 TMEM218 TMEM25 TMEM268 TMEM91 TNIP1 TPRKB TRIM26 TRIM66 TRIM9 TRIP12 TRIQK TROAP TRPC4AP TRPM7 TRPT1 TRRAP TSACC TSNARE1 TSPAN17 TTC23 TTC39A TUBGCP4 TXNRD2 UBE2D3 UBE3A UBR5 USF2 USP16 USP33 USP39 UXS1 VEGFB VPS28 WASHC3 WDR45 WDR62 WDR83OS WDTC1 WNK1 WRNIP1 XRCC3 YTHDC1 ZC3H14 ZDHHC20 ZEB1 ZFAND6 ZIM2 ZMIZ2 ZMYND11 ZMYND8 ZNF138 ZNF227 ZNF250 ZNF268 ZNF286A ZNF302 ZNF334 ZNF493 ZNF544 ZNF566 ZNF707 ZNF764 ZNF780A ZNF780B ZNF83 ZSCAN2 ZSCAN31 ZSWIM8

Column: 41467_2021_21204_MOESM4_ESM.xlsx-rMATS_GSK591_G561_MXE-geneSymbol
Caption: GSC lines were analyzed to identify disruptive alternative splicing events (ASEs). A total of **1**  Supplementary Data 1
Genes (1735): AARSD1 AASS ABCA7 ABCB6 ABCB9 ABCC1 ABCC8 ABCD4 ABCF1 ABHD11 ABHD12 ABHD18 ABHD6 ABI1 ABI2 ABL2 ABR ABTB2 ACAA1 ACACA ACACB ACAD8 ACADM ACAP3 ACBD4 ACBD6 ACER3 ACIN1 ACOT11 ACOT7 ACOX1 ACP1 ACSF2 ACSL1 ACSL3 ACSS1 ACSS2 ACTN1 ACTR2 ACTR3 ACTR6 ADA ADAM17 ADAM22 ADAMTS10 ADAMTS14 ADCK2 ADCY8 ADD1 ADH5 ADHFE1 ADI1 ADK ADPGK ADRM1 ADSL AFF1 AFF4 AFMID AGAP1 AGAP3 AGFG1 AGPAT4 AGPAT5 AGRN AHCTF1 AIG1 AK2 AKAP12 AKIP1 AKR7A2 ALDH7A1 ALG13 ALG14 ALG5 ALG8 ALKBH5 ALKBH6 ALMS1 ALPK2 ALYREF AMDHD2 AMMECR1L AMN1 ANAPC16 ANAPC7 ANKMY1 ANKMY2 ANKRD11 ANKRD13C ANKRD45 ANKRD6 ANKS3 ANO6 ANO9 ANP32B ANP32E ANXA2 ANXA5 AP1G2 AP2A2 AP2M1 AP3M2 AP3S1 AP4E1 APBA2 APBB2 APC APEH APMAP APP ARB2A ARF5 ARFGAP2 ARFGEF2 ARHGAP12 ARHGAP17 ARHGAP19 ARHGAP22 ARHGAP26 ARHGAP27 ARHGAP5 ARHGEF17 ARHGEF28 ARHGEF4 ARHGEF40 ARID1B ARIH1 ARIH2 ARL1 ARMC9 ARMCX5-GPRASP2 ARMH3 ARPC1A ARPC2 ASAP1 ASAP2 ASCC1 ASH1L ASPH ASS1 ATAD2B ATE1 ATG13 ATG2B ATG3 ATG4D ATIC ATOX1 ATP13A2 ATP13A3 ATP1B3 ATP2C1 ATP5MC1 ATP5MJ ATP6V0A1 ATP6V1H ATP9A ATP9B ATRN ATRNL1 ATRX ATXN1 ATXN2 AUH AUP1 AUTS2 AVIL AVL9 B3GALNT2 B4GALT6 BAP1 BARD1 BAX BAZ1B BCAS2 BCAT1 BCL2L11 BCL2L13 BCLAF3 BID BIN1 BLVRB BMP7 BORA BPTF BRD1 BRPF3 BTAF1 BTBD1 C1QBP C1orf21 C1orf54 C2CD3 C6orf52 CACNA1A CADM1 CADPS2 CALU CAMK2D CAMK2G CAMSAP1 CAMSAP2 CAMTA2 CANX CAP2 CAPRIN1 CARD10 CARF CARS1 CASK CASP8 CASP8AP2 CAST CBFA2T2 CBFB CCAR1 CCDC117 CCDC136 CCDC14 CCDC191 CCDC47 CCDC77 CCDC80 CCDC85C CCDC90B CCDC91 CCNF CCNI CCNJL CCNY CCT6A CCT6B CD164 CD302 CD36 CD40 CD44 CD46 CD47 CD63 CD9 CDC25B CDC25C CDC27 CDC42SE1 CDC5L CDCA8 CDK11A CDK13 CDK19 CDK4 CDKL3 CDKN3 CDS2 CELF1 CELSR3 CENPN CENPU CEP112 CEP164 CEP192 CEP70 CEP78 CEP85 CERKL CERT1 CES2 CHCHD2 CHD1 CHD1L CHEK2 CHFR CHI3L1 CHIC1 CHM CHN1 CHPF2 CIAO2A CIART CIC CIMAP3 CINP CKAP5 CKLF CKLF-CMTM1 CLIP1 CLIP4 CLK1 CLK2 CLN3 CLN6 CLPB CLSPN CLSTN3 CLTC CMTM7 CNDP2 CNOT10 CNOT2 CNOT9 CNPPD1 COA8 COL18A1 COL6A1 COMMD4 COMMD9 COP1 COPE COPS3 COPZ1 COPZ2 CORO1B CORO1C COX10 COX6C COXFA4 COXFA4L2 CPNE1 CPSF4 CPSF7 CPT1C CPVL CRAT CREBBP CREM CRLS1 CRMP1 CROCC CRPPA CRTAP CRY2 CSDE1 CSE1L CSGALNACT2 CSNK1A1 CSNK1G1 CSRP1 CSTF3 CTBP2 CTDNEP1 CTDSP2 CTNNA1 CTNND1 CTSB CTSC CTSD CTTN CTU2 CUEDC1 CUL9 CUX1 CWF19L1 CYB5R2 CYBC1 CYRIA CYRIB D2HGDH DAG1 DAGLB DAP3 DARS2 DAXX DAZAP2 DBNL DCAF8 DCBLD2 DCLRE1C DCXR DDAH2 DDB2 DDHD2 DDR2 DDX17 DDX19A DDX39B DDX3X DDX52 DEK DENND10 DENND1A DENND5A DEPDC5 DFFA DGKD DGKQ DGLUCY DGUOK DHDH DHRS13 DHRS3 DHRS4 DHRS4L2 DHX30 DHX35 DIABLO DIAPH2 DIAPH3 DIP2C DLG1 DLG3 DMKN DMPK DNAAF9 DNAH10 DNAJC13 DNAJC4 DNAJC7 DNAJC8 DNM1L DNM2 DNM3 DPAGT1 DPCD DPP8 DPY19L1 DPY19L4 DRAM1 DRAM2 DRC8 DRG1 DROSHA DSN1 DST DSTN DSTYK DTNB DTX2 DVL2 DYM DYNC1LI2 DZIP1 ECHDC2 EDC3 EDEM2 EEF1AKMT2 EEF2KMT EEIG1 EFCAB13 EFCAB6 EFEMP1 EFEMP2 EGF EGLN1 EGLN2 EHBP1 EHMT2 EI24 EIF2A EIF2D EIF2S2 EIF2S3 EIF3H EIF3K EIF3M EIF4G1 EIF4G2 EIF4G3 EIPR1 ELMOD3 ELOVL5 ELOVL6 ELP2 ELP6 EML2 EML3 EMP3 ENAH ENDOV ENGASE ENKD1 ENO1 ENO2 ENO3 ENOX2 ENTPD6 EPB41 EPB41L1 EPB41L2 EPB41L5 EPG5 EPHX1 EPS15 EPS8L2 ERBIN ERC1 ERCC2 ERGIC3 ERI2 ERI3 ESCO1 ESF1 ESRRA ESYT2 ETFB EVA1C EXOC7 EZH1 EZH2 FAABTP FADS2 FADS3 FAF2 FAM117A FAM120B FAM135A FAM162A FAM168A FAM168B FAM177A1 FAM193A FAM53B FANCA FANCD2 FANCI FASN FASTK FAT1 FBH1 FBN2 FBRSL1 FBXL13 FBXL5 FBXO10 FBXO27 FBXO42 FBXW8 FCGRT FCHO1 FCHSD2 FDPS FGFR1 FGFR2 FGFR3 FHIP1A FIG4 FKBP1A FKBP9 FLAD1 FLNA FLOT1 FLOT2 FMN2 FMNL2 FNBP1 FNDC3A FNDC3B FNIP1 FOXK2 FOXP1 FPGS FRMD8 FSTL4 FTH1 FXYD6-FXYD2 FYTTD1 GAK GALNT10 GALNT14 GAPVD1 GART GATD1 GBA1 GBF1 GCDH GCSH GEMIN2 GFPT2 GGCX GGNBP2 GGT5 GINS1 GIT2 GLIS2 GLOD4 GLRX3 GMDS GMEB2 GMPPA GMPR2 GNB1 GNL1 GNPDA2 GOLGA2 GOLGA3 GOLGA4 GOLPH3L GOSR2 GPATCH8 GPBP1 GPN1 GPR108 GPR137B GPS2 GRAMD1B GRB10 GSPT1 GSS GSTM3 GSTO1 GSTP1 GTF2B GTF2I GTPBP10 GTSE1 GUK1 GUSB GXYLT2 H2AZ2 HACD3 HACL1 HADHB HAGHL HAT1 HAUS1 HBS1L HDAC10 HDAC11 HDAC5 HDDC2 HDX HEATR1 HEATR5A HEATR5B HECTD2 HEMK1 HHAT HIF1A HIKESHI HIPK3 HJURP HK1 HLA-A HLA-B HLA-C HM13 HMCES HMG20B HMGCL HMGN2 HMGXB3 HNRNPA2B1 HNRNPC HNRNPD HNRNPH1 HNRNPM HNRNPR HP1BP3 HPF1 HRAS HROB HSCB HSD17B12 HSD17B14 HSP90B1 HSPA4 HSPA9 HTATIP2 HTT IDH3B IDH3G IFI44 IFNAR1 IFNGR2 IFRD1 IFT80 IFT88 IFTAP IGF2R IKBKB IKBKE IL15RA IL17RC IL18 IL6ST ILKAP ILRUN IMMP1L INO80C INPP5B INPP5J INPP5K INTS14 INTS3 INTS4 INTS6 INTS7 INTS8 IQCJ-SCHIP1 IRAK1 ISYNA1 ITGA3 ITGA7 ITGAV ITGB1BP1 ITGB3BP ITGB4 ITGB5 ITGBL1 ITPK1 JAK2 JMJD4 JTB KANK1 KANSL1 KANSL3 KARS1 KAT6B KCNAB3 KCTD17 KCTD20 KCTD9 KDM4B KDM6A KHDRBS3 KIAA0319L KIAA1191 KIAA1755 KIF13A KIF1B KIFC3 KLC1 KLHDC10 KLHL20 KNL1 KNOP1 KNTC1 KPNB1 KRABD3 KTN1 L2HGDH L3MBTL4 LAMA5 LAMB2 LAMTOR1 LARGE1 LARP1B LARP4 LARS1 LCA5L LCTL LDHA LDLR LGALS3BP LGALSL LGMN LHFPL2 LIAS LIFR LIG3 LIN7B LLGL1 LMBR1 LMNA LMTK2 LONRF2 LOXL1 LOXL4 LRCH4 LRIG1 LRP8 LRRC20 LRRC41 LRRFIP1 LRRFIP2 LRSAM1 LSM14A LSM14B LSM2 LSS LTAP1 LTBP3 LTBP4 LTBR LTN1 LUC7L2 LYPLA1 LYPLAL1 LYST LZTFL1 MACF1 MACROH2A1 MAD2L1 MAGOH MAN1C1 MAN2B1 MANBAL MAOB MAP3K12 MAP4 MAP4K2 MAP4K4 MAP7D1 MAPK10 MAPK14 MAPK9 MAPT MARCHF7 MARK2 MARK3 MAST2 MATN2 MATR3 MAX MBD1 MBD2 MBNL1 MBOAT2 MCOLN1 MCRIP2 MDFIC MDK MED1 MED13 MED13L MED17 MED24 MED27 MED4 MED6 MEF2A MEGF6 MEGF8 MELK MEMO1 MEST MET METAP1 METTL16 METTL27 METTL2B METTL5 MFF MFSD8 MGAT4B MGAT5B MGME1 MGRN1 MICA MICU2 MINDY1 MINDY3 MKKS MKNK2 MKS1 MLH1 MLLT10 MLPH MLX MNAT1 MNMIP1 MOB1A MORF4L1 MPDU1 MPHOSPH9 MPP2 MPV17 MRM3 MRPL24 MRPL48 MRPL9 MRRF MSI2 MSRA MTA1 MTA3 MTCH2 MTERF4 MTHFD1L MTHFD2 MTMR11 MTMR14 MTO1 MTSS2 MTX2 MUC1 MYB MYEF2 MYLK MYO10 MYO19 MYO6 MYOF N4BP2L1 N4BP2L2 NAA16 NACC2 NADK NAE1 NAGK NAGPA NAP1L1 NAPB NARS1 NARS2 NASP NAV2 NAV3 NAXE NBAS NBN NBPF9 NCDN NCKIPSD NCOA1 NCOA7 NCOR1 NCOR2 NDE1 NDRG3 NDUFB5 NDUFB9 NDUFS4 NECAB3 NECTIN2 NEIL3 NEK1 NEK6 NEK7 NELFCD NEMF NEMP1 NF1 NFASC NFATC2IP NFE2L1 NFIB NFIX NFKB1 NFS1 NGLY1 NHERF1 NIM1K NIN NIPA2 NIPBL NIPSNAP2 NISCH NME6 NOC4L NOL3 NONO NOP58 NPC1 NPEPPS NPRL2 NPRL3 NPTN NRCAM NRDC NRG1 NRP1 NSD1 NT5C NT5C3A NT5C3B NTPCR NUAK1 NUB1 NUBP1 NUCB2 NUCKS1 NUDT14 NUDT22 NUF2 NUMB NUP107 NUP133 NUP155 NUP50 NUP54 NUP85 NUP88 NUP98 NUSAP1 NXPE3 OBSCN OCRL ODF2 OFD1 OGDH OGFOD2 OGG1 OPTN ORAI2 OSBPL1A OXA1L OXCT1 OXSR1 P2RX5 P2RX7 P3H4 P4HA2 P4HB PAFAH1B2 PAG1 PAIP1 PALLD PALM2AKAP2 PAM PANK3 PAPOLA PAQR6 PARK7 PARP12 PAX6 PAXX PBDC1 PBRM1 PCBP2 PCCA PCCB PCDHGB6 PCED1A PCNP PCNX3 PCYT2 PDCD6 PDCL PDE8A PDHX PDIA4 PDK1 PDLIM4 PDLIM5 PDPN PDPR PDSS2 PDZRN3 PEA15 PELI3 PEX16 PFDN5 PFKM PGAP2 PGD PGS1 PHACTR2 PHAX PHF7 PHKA2 PHLDB2 PHLPP1 PHLPP2 PHOSPHO2 PHYHD1 PHYKPL PICALM PIGG PIK3C2A PIK3CB PIK3R3 PIKFYVE PIP4K2C PIP5K1A PIP5KL1 PITPNA PITPNB PKD1 PKM PKN1 PKP4 PLA2R1 PLAAT3 PLAT PLBD2 PLEC PLEKHA2 PLEKHA6 PLEKHB2 PLEKHG1 PLEKHG2 PLEKHN1 PLS3 PLSCR1 PMF1-BGLAP PMS1 POC5 POLDIP3 POLG POLG2 POLK POLR2G POLR3GL POM121C POMT1 POMT2 PPA2 PPARD PPFIA4 PPHLN1 PPIA PPIL2 PPIL3 PPL PPM1F PPM1G PPOX PPP1CB PPP1R12A PPP1R12C PPP1R21 PPP1R35 PPP1R9B PPP2CA PPP2CB PPP2R3C PPP2R5B PPP2R5C PPP3CB PPP3CC PPP4R1 PPP4R2 PPP6R3 PPRC1 PRCC PRDM5 PRDX5 PREB PREPL PRKAG2 PRKAR2A PRKD3 PRKN PRKRIP1 PRMT2 PRMT3 PRMT5 PRMT7 PRODH PROSER3 PRPSAP2 PRR4 PRR5L PRRC2A PRRC2B PRUNE1 PSAP PSAT1 PSEN2 PSMA4 PSMA6 PSMA7 PSMB3 PSMB6 PSMC5 PSMD1 PSMD14 PSMD4 PSMD5 PSME3 PSMF1 PSPH PSRC1 PTBP3 PTGDS PTGES3 PTK2 PTMA PTMS PTP4A2 PTPA PTPN11 PTPN14 PTPN23 PTPRJ PTPRK PTPRU PUM2 PYCR1 PYCR2 QKI QTGAL QTMAN RAB10 RAB13 RAB1A RAB28 RAB29 RAB34 RAB4A RAB5IF RAB7A RABEP1 RABGAP1 RABGGTB RAC1 RAD17 RAD21 RAD51 RAD51D RALA RALGAPB RALGPS1 RALGPS2 RALY RANGAP1 RAP1B RAP1GDS1 RAPGEF6 RASA1 RASA3 RASAL1 RBBP7 RBBP8 RBBP9 RBL1 RBM10 RBM23 RBM33 RBM34 RBM39 RBM6 RBX1 RCBTB2 RCC1L RCC2 RDH11 RDM1 RELA RESF1 RETREG2 REV3L RFC2 RFFL RFTN1 RFWD3 RFX3 RGL1 RGP1 RHBDD1 RHEB RHEBL1 RHOT1 RHOT2 RIBC1 RIN2 RIN3 RING1 RIPK1 RIPOR1 RIPOR3 RNF10 RNF115 RNF121 RNF135 RNF138 RNF14 RNF145 RNF167 RNF170 RNF181 RNF185 RNF19A RNF216 RNF24 RNF25 RNF4 RNF41 RNF8 RNGTT RNPEP ROBO1 RORC RPAIN RPAP1 RPH3AL RPL13 RPL18A RPL26 RPL27 RPN2 RPS13 RPS18 RPS2 RPS25 RPS3 RPS5 RPS6KA3 RPS6KC1 RRAGD RRN3 RRP12 RSKR RSRC1 RTN4 RUFY3 SAE1 SAMD4B SANBR SAP130 SAT2 SBF2 SBNO1 SCAP SCN8A SCP2 SCRIB SCRN2 SEC11A SEC23A SEC24A SEC31A SECISBP2 SEL1L3 SELENOF SELENON SELENOP SELENOW SEMA4B SEMA6C SENP5 SEPTIN10 SERBP1 SERGEF SERINC3 SERINC5 SERPINE2 SESN3 SETD2 SETD4 SGMS1 SGPL1 SGSH SH3BP5 SH3GLB2 SH3KBP1 SH3PXD2B SHC1 SHLD2 SHMT1 SHMT2 SIL1 SIRAL1 SIRT5 SLC12A2 SLC12A8 SLC16A4 SLC22A17 SLC23A2 SLC25A13 SLC25A23 SLC25A25 SLC25A32 SLC25A33 SLC25A39 SLC25A40 SLC25A43 SLC27A1 SLC2A10 SLC2A8 SLC2A9 SLC30A6 SLC35A1 SLC35B4 SLC35D4 SLC35H1 SLC36A4 SLC37A3 SLC38A12 SLC39A13 SLC39A9 SLC44A1 SLC47A1 SLC49A3 SLC50A1 SLC6A6 SLC6A8 SLC71A1 SLC7A6 SLC9D1 SLCO4A1 SLF2 SLMAP SMAD3 SMARCC1 SMC4 SMC5 SMIM14 SMO SMPD4 SMYD4 SNAP25 SND1 SNRPN SNX1 SNX15 SNX17 SNX27 SNX5 SNX6 SOAT1 SOD2 SORL1 SOS2 SP140L SP3 SPAG1 SPAG4 SPAG5 SPAG9 SPATA20 SPATS2 SPG11 SPIDR SPIN1 SPIRE1 SPNS1 SPOCD1 SPP1 SPPL2A SPRYD7 SPTBN1 SPTBN4 SQSTM1 SREBF1 SRPK2 SSBP2 SSBP4 SSH3 SSR3 ST3GAL1 ST3GAL3 ST7L STAG1 STAP2 STAT3 STAT5B STAU1 STAU2 STC2 STK10 STK16 STK26 STK3 STRADA STRN3 STX10 STX3 SUB1 SUGCT SULF2 SUMF2 SUN2 SUOX SUPT20H SUPT7L SUV39H2 SUZ12 SVIL SWAP70 SYDE1 SYNE1 SYS1 SYT1 SYVN1 TAB2 TACC3 TADA2A TAF15 TAF1B TAF1C TAOK2 TAP1 TAPBP TARBP1 TAX1BP1 TBC1D12 TBC1D14 TBC1D15 TBC1D20 TBC1D22A TBCD TBCE TBL1X TCAIM TCEA2 TCF3 TCF7L2 TCFL5 TCN2 TEAD1 TEAD4 TECR TEFM TENT2 TESK2 TEX26 TFDP1 TFE3 TGFBR3 TIAM1 TIMM50 TIMMDC1 TINAGL1 TLE4 TLK1 TLK2 TM2D1 TM7SF3 TMBIM1 TMC1 TMCO6 TMEFF2 TMEM106C TMEM117 TMEM135 TMEM144 TMEM147 TMEM14C TMEM164 TMEM185A TMEM209 TMEM230 TMEM245 TMEM248 TMEM267 TMEM268 TMEM59 TMEM94 TMEM98 TMOD2 TMX3 TNC TNFSF10 TNFSF12-TNFSF13 TNFSF13 TNNT1 TNS3 TNXB TOGARAM1 TOM1 TOM1L1 TOM1L2 TOMM40L TOP3A TOR3A TP73 TPCN2 TPD52L1 TPD52L2 TPI1 TPK1 TPM1 TPM2 TPP1 TPPP3 TPRA1 TPRKB TPST1 TRAF3 TRAF7 TRAIP TRAK1 TRANK1 TRAPPC1 TRAPPC4 TRAPPC6B TRIM37 TRIM44 TRIM5 TRIO TRIOBP TRIP13 TRIQK TRIT1 TRMT1 TRMT11 TRMT2B TRMT61B TROAP TRPC4AP TRPM4 TRPT1 TRPV2 TSC22D4 TSLIG1 TSLIG3A TSLIG3C TSNAX TSPAN14 TSPAN4 TSPAN6 TSTD3P TTBK2 TTC13 TTC14 TTC23 TTC7B TTPA TUBD1 TUBE1 TUBGCP5 TULP3 TVP23A TXNDC11 TXNRD1 TYMS U2SURP UACA UBAP1 UBAP2L UBE2C UBE2E1 UBE2F UBE2G1 UBE2J2 UBE2K UBE2Q1 UBE2Q2 UBE2R2 UBE2V1 UBE2Z UBE3A UBE3C UBE4B UBR1 UBR2 UBXN11 UBXN2B UBXN7 UCHL1 UEVLD ULK2 ULK3 UNKL UPF3A UQCC1 URB1 USB1 USP10 USP13 USP14 USP25 USP32 USP33 USP34 USP45 USP48 UTRN UXS1 VAPA VAT1 VCAN VDAC1 VEGFB VGLL4 VMP1 VPS13C VPS16 VPS29 VPS33A VPS37C VPS39 VPS41 VPS54 WAC WASF1 WASF3 WASHC2C WDFY1 WDR25 WDR26 WDR27 WDR31 WDR37 WDR4 WDR44 WDR45 WDR45B WDR53 WDR59 WDR82 WDSUB1 WNK1 WTAP XRN1 XRN2 YEATS2 YIPF4 YME1L1 YPEL5 YWHAQ YY1AP1 ZBTB17 ZC3H11A ZC3H14 ZC3H7B ZCRB1 ZDHHC14 ZDHHC20 ZDHHC5 ZFAND3 ZFAND4 ZFAND5 ZFR ZFX ZFYVE19 ZHX3 ZMIZ2 ZMYM1 ZMYM2 ZMYM4 ZMYM5 ZMYND8 ZNF133 ZNF217 ZNF274 ZNF316 ZNF320 ZNF334 ZNF346 ZNF365 ZNF384 ZNF385D ZNF415 ZNF438 ZNF451 ZNF462 ZNF470 ZNF518A ZNF532 ZNF562 ZNF613 ZNF664 ZNF721 ZNF766 ZNF778 ZNF821 ZNG1A ZNG1B ZNG1F ZNHIT1 ZNRF2 ZSWIM7

Column: 41467_2021_21204_MOESM4_ESM.xlsx-rMATS_GSK591_G561_A5SS-geneSymbol
Caption: GSC lines were analyzed to identify disruptive alternative splicing events (ASEs). A total of **1**  Supplementary Data 1
Genes (325): ADISSP AFMID ALG13 AMDHD2 ANAPC11 ANAPC15 ANKRD42 APBA2 APTX ARF1 ARFIP1 ARHGAP26 ASIC1 ATAD2 ATAT1 ATP2C1 ATP5MC1 ATPSCKMT BAG6 BANP BCAR1 BCS1L BECN1 BICD1 BRCA1 BRF1 BRPF1 BZW2 C12orf57 C19orf47 CAB39 CACNA1A CALD1 CAMK2D CANX CCDC120 CELF2 CENPK CENPW CEP170 CFAP69 CHCHD7 CHD8 CLDN12 CLEC16A CLN6 CNBP CNOT4 CNTROB CPEB1 CPEB2 CPEB3 CPSF7 CRK CSAD CTIF CTNND1 CTSB CUL7 CYB561 CYREN CYTH3 DBNDD2 DDX46 DEDD2 DGLUCY DHRS13 DVL1 EEF1A1 EEF1D EIF4B ELMO2 ENTPD4 ENY2 EPS15L1 ETF1 ETFRF1 EZH2 FAM219A FANCA FASTK FBXL19 FBXL6 FBXO44 FECH FGFR2 FIBP FLAD1 FRMD5 GABPB1 GAPDH GAPVD1 GMPR2 GOLGB1 GOSR1 GSTCD GSTK1 GUK1 HMGA1 HMGN3 HNRNPC HNRNPH3 HTR7 HUWE1 IDH3G IFI35 IKZF2 ING4 INPP4A IQCJ-SCHIP1 IRF2BP2 ITPR1 KAT6B KCNH1 KIF22 KIF2A KLC1 KLF7 LAMA4 LIG1 LIN54 LRRC49 LSS LYN MAD2L2 MAP3K3 MAP4K4 MAPK10 MAPKAPK5 MAPRE3 MATCAP1 MBP MCM8 MCMBP MED12 MED22 METTL23 MGME1 MIA2 MID1 MID2 MITF MLH1 MOGS MPDU1 MRE11 MRPL11 MRPL21 MRPL55 MRTFB MTCH1 MYL6 MYO7A MYO9A MZF1 N4BP2L2 NCK1 NDRG2 NDUFAF7 NDUFB10 NDUFS5 NECAB3 NETO2 NFATC1 NFIB NKAPD1 NOL3 NOLC1 NPHP1 NPL NRP1 NRP2 NSD3 NSMCE2 NUB1 NUDT12 NUDT16L1 OGFOD2 OS9 P4HA2 PABPC4 PARD3 PARP10 PASK PCBP3 PCM1 PCMT1 PDE4DIP PDPN PDZD4 PGAP2 PHYH PIDD1 PIGT PKMYT1 PLEC PLEKHB2 PLPPR2 POLD3 POLM POLR2F POMT1 PPIA PPIH PPP1R9A PPP4R3A PQBP1 PRKCSH PSEN1 PSMC3IP PSME1 PTBP3 PTK2 PTPRU QTRT2 RAB15 RABGAP1L RABL2B RAP1B RB1CC1 RBBP5 RBM10 RBMS1 RFX5 RGS9 RHOC RMND1 RNF31 RPP21 SCN9A SETD6 SGO1 SH2B1 SH3D19 SLC22A17 SLC35A1 SLC39A11 SLC52A2 SLX9 SMARCB1 SNX11 SOX5 SPATA6 SPIDR SPINT1 SRSF7 SSNA1 SSR3 ST3GAL3 ST3GAL4 ST7 STARD10 STARD3 STARD4 STRADA STX10 SUV39H2 TACC1 TALDO1 TAMALIN TANGO2 TAX1BP1 TBC1D7 TBC1D8 TCEAL3 TCF3 TCF4 TCF7L2 TENT5A TEX9 TFG THBS3 TMBIM6 TMEM106C TMEM128 TMEM145 TMEM218 TMEM9 TNFRSF10B TRAPPC6A TRERF1 TRIM24 TRIM6 TRRAP TSLIG1 TUBGCP6 TXNRD1 U2AF1L4 U2AF2 UBAP2L UBE2J2 UBE4A UBL5 UFM1 ULK3 UNC5D UNC80 USP5 USP8 VEGFA VPS29 WASHC4 WDR72 WWC1 WWC2 YAP1 YPEL5 YY1AP1 ZC3H14 ZC3HAV1 ZFYVE19 ZIM2 ZMYND8 ZNF148 ZNF266 ZNF302 ZNF33A ZNF34 ZNF544 ZNF559 ZNF638 ZNF641 ZNF827 ZSCAN26 ZSWIM8

Column: 41467_2021_21204_MOESM4_ESM.xlsx-rMATS_Drug_Response_SE-GeneID; 41467_2021_21204_MOESM4_ESM.xlsx-rMATS_Drug_Response_SE-geneSymbol
Caption: GSC lines were analyzed to identify disruptive alternative splicing events (ASEs). A total of **1**  Supplementary Data 1
Genes (29): ABI1 ADIPOR1 APBB2 CAST CEP20 DCTN1 EHBP1 FOXM1 HAP1 LIPT1 MNMIP1 MTA1 MXRA7 NEB PGAP2 R3HDM1 SAXO6 SEMA6D SLC35H1 SORBS1 TMEM253 TOM1L2 TSC22D2 VCAN WASF3 XRRA1 YY1AP1 ZNF619 ZNF852
